Gene lists read by software from the paper's tables and supplementary files (Rummagene). Names were converted to human gene symbols, whatever the organism studied; row order is not kept.

Genes (14): BPTF COL22A1 COTL1 CYP4X1 DIAPH3 EEPD1 LEKR1 NRXN1 RFX6 SCN10A SEMA6A SRGAP1 TACR1 TCF7L2
Column: Table1.XLSX-Table_S6-Unnamed_13
Caption: Click here for additional data file

Genes (12): EEPD1 GATA4 GPBP1 HPCAL1 IL1RAP KIF26B MARCHF1 MEIS1 OPCML SLC37A3 SLIT3 TLL1
Column: Table1.XLSX-Table_S14-Unnamed_15
Caption: Click here for additional data file

Genes (37): AARS1 AGTPBP1 BCL10 BECN2 CCNL1 CCNT2 CDHR5 CHRNA4 COA8 CSGALNACT2 CYP21A2 DOK5 FBXL12 GNG7 GOLGA8B GPX3 GTF2H3 JAK3 KIAA1217 KLHDC7B LMAN2L NKAIN1 NLRP4 NOXO1 PABPC1L RASA4 SLC22A6 SPAG4 SRRT TAGLN3 TLL2 TTC28 UBE2D1 UBE2V2 ZNF479 ZSCAN10 ZSWIM4
Column: Table1.XLSX-Table_S17-Unnamed_1
Caption: Click here for additional data file

Genes (17): CA3 CEACAM6 COL8A1 CSGALNACT2 DHX35 DOK5 MANBAL MYL4 NXPE3 OR6C2 PCGF1 PDCD4 PDGFB SENP7 TMEM181 TRIM40 UMODL1
Column: Table1.XLSX-Table_S18-Unnamed_1
Caption: Click here for additional data file

Genes (104): AGGF1 ANKRD13B APH1A ARHGEF16 ARMS2 BBS9 C18orf21 C22orf39 CA6 CAMK2D CCDC97 CDH26 CDS2 CELF1 CEMIP CLEC4D COPS3 CTDSP2 CWH43 CYP39A1 DDX23 DOC2A ELAVL2 ELOVL7 ERG ERICH6 ETV4 FAM151A FAM91A1 FANCD2 FGF19 FGF23 FGR FOLR2 FUT4 GABRR3 GNG7 GOLGA4 H3-7 HDDC2 HTRA2 IER3 IMPDH2 INMT JAK3 KIF13B KIF4B KPNA6 L3MBTL2 LAMB3 LPAR5 LYPD5 MAP1LC3B MAS1 MRE11 MT1A NDOR1 NDUFB4 NPRL2 PKIB PML PPDPF PRPF6 PRRT1 PRSS2 PSG8 PSMA5 PUS10 RB1 RBM14 RIMBP3B RPS9 RSPO4 S100A8 SAYSD1 SEMG1 SFRP1 SKIC2 SLC17A6 SLC66A2 SMCHD1 SMIM29 SNRPA SOX10 SP110 SPATA4 SPRR2B TAGLN3 THOP1 THRA TIE1 TIPE2 TMEM53 TNFRSF18 TRAPPC6B UBE2V2 URM1 WDR81 XRCC4 YWHAE ZNF436 ZNF575 ZNF641 ZNF768
Column: Table1.XLSX-Table_S19-Unnamed_1
Caption: Click here for additional data file

Paper: PMC10755672
